Paper: PMC9732137 (part 5 of 14)
Source: Rummagene, which extracts columns of genes from supplementary tables. Genes are given as human symbols even where the study used another organism, and not in the table's order.

Column: mmc2.xlsx-STAD-gene
Caption: Supplementary data 2
Genes (1853): KRT1, SCARA5, TNFRSF9, DAO, CFAP91, HASPIN, ATP13A5, PWWP3B, NPPA, AICDA, SERPINA12, ATP6V0A4, ABHD12B, SLC17A4, IGSF11, APOA2, LUM, GPER1, COL11A1, RECQL4, SMARCD3, OIP5, TMEM132C, MROH7, SLCO1B1, PCDHA12, RHAG, CALCR, CLDN6, CFAP144, PNLIP, FABP6, AUNIP, POTEJ, TEX55, BHMT, UHRF1, TRPM8, DMRTA2, TENT5D, HSFY2, TLR7, ONECUT2, GNMT, TSPOAP1, GPR155, IL13RA2, CDH19, AMY2A, CYP2B6, PTX3, LYPD8, POPDC3, BUB1, CCDC198, CCL14, LELP1, CPB1, ABCC12, PCOLCE2, ESRRG, GADD45G, MAP1LC3C, C2, CAPN9, DPP10, POU4F1, ANKRD30B, GJB3, SLC6A16, RANBP3L, HSPB2, SNX10, SUN3, ANLN, H4C2, STOML3, ACSM6, GPRC5C, NFATC4, CLDN14, MAD2L1, SDS, HHLA1, GPX3, MMP27, ITGA10, FOXE3, CRIPTO3, CDK1, PTCHD1, CKMT2, EVX1, DSC3, TLX1, AQP4, DLX4, LMAN1L, PDIA2, CLRN3, HLF, C1QL4, COMP, OBP2A, ADGRD2, ERCC6L, PHLDA2, DMRT1, AKR1B15, MAGEA2, SPIC, RUMY4, CCNF, TRIM15, KLF15, PABPC1L2A, ELANE, CILP2, ZNF469, PPP1R1A, DDX53, MCM10, KCNJ16, CFAP74, BUB1B, SCUBE1, ISX, GRIA4, TCEAL2, LY75, GSTT2B, C3orf18, ACADL, CLDN22, FBXL13, INSL4, FOXC1, ABCA8, SAPCD2, SPATA19, C7orf57, PGA3, TUBG2, AMH, GPRC5A, CLUL1, CDX2, UBE2QL1, ORC1, CHRNA6, GARIN4, MELTF, CLEC6A, F5, HBZ, TMED6, MAGEA12, HMX3, UBE2C, GTF2A1L, CELA2A, CDH17, GFRA2, UNC45B, TNIP3, LRRIQ4, GPR15LG, LRP1B, MYADML2, HOXC12, SFTPC, CFD, CEMIP, KREMEN2, CIDEA, RNF225, CTRC, CAPZA3, GALR1, OBP2B, AP1S3, CEACAM8, CACNA1E, SIGLEC11, E2F7, FSCN1, CXCL9, WFIKKN2, CST1, CCNE1, MAGEB1, LY75-CD302, TSC22D3, PLK1, GPR162, CCKBR, PRR33, CXCL8, H3C2, IL1A, TMC7, IL40, TRIM72, CCNP, WNK3, AQP2, GRIK3, RFPL4B, LHX2, RNFT2, KRTAP3-2, FGFR4, GOLGA8Q, HOXD13, FAM216B, EPHA7, VIT, EN2, RTL5, ATP10B, C9orf57, H2BC13, NOX1, SACK1A, ACTL8, TAFA4, NKX6-2, PNPLA7, MCM2, DYDC2, PRSS33, GOLGA6L10, KCNA7, RYR3, LY6G6D, CRP, KDM5D, FOSB, FOXS1, RUMY3, SLCO1B3, TIMP1, BLM, PKD1L2, P2RY6, BEST2, SH3GL2, PLK4, THBS2, GJD3, IL17C, PLIN5, HPDL, CR1L, CLDN2, CLDN1, INHBA, IDI2, BRICD5, GPR17, SPEG, YJEFN3, RTP5, XRCC2, CRX, VCX3A, EPSTI1, LCE2C, KPRP, CD177, SAA4, PLBD1, ACTN2, C16orf89, SPAG8, IL22RA2, SYNGR4, KISS1R, CDH20, ASPM, SORCS1, PMCH, CD300LG, HSF4, RPRM, GRB7, PASD1, KLK1, PDE2A, SYT10, DGKD, KCNE3, ZFP57, RTKN2, KRT7, COL1A1, RAPGEF3, ACBD7, XAGE2, TGM3, ACCS, TNFSF9, NBPF12, HAVCR1, CCL25, NT5DC4, BLACAT1, AGMAT, RDH8, DSPP, KRT24, RAB44, ACOD1, ESX1, SAG, KLHDC7B, PALM3, CADM2, DKK1, LHX9, INS, AVPR1B, KRT39, SLC25A18, GOLGA8O, VTN, SLC6A20, NFE2L3, LGI1, CLDN16, ARC, DDI2, KRT17, GRP, ANXA13, CCNL2, DUSP26, FMO5, CST11, PCARE, MAB21L1, CNGB3, PCDHGA10, CKB, MUC12, OVCH2, DUOXA1, CACNA2D3, MMP11, NCAPH, GJB2, SCNN1G, CTHRC1, GOLGA6L4, STRIP2, LCN2, SFTPA1, TOP2A, CEMP1, KIF2C, PRCD, CEP55, SPRR2D, PADI2, CENPA, UNC80, PLCD4, MANEAL, OR52L1, GOLGA8R, CIMIP1, CASQ2, CYP4F22, ADRB3, CYP11B1, ECHDC2, SLC19A3, SPATS1, TREML2, TICRR, PTTG1, TNFRSF11B, AFP, PSAPL1, CDC25A, IL2RA, PTPRN, RHOXF1, HOXA13, ASPA, TMEFF2, GJB6, CCDC39, LOC102724197, HMMR, C5orf46, APLN, HEPHL1, ATG16L2, REP15, TRIM74, SLC60A1, GKN2, CTXND1, FAM193B, CRYAB, CPA6, MAGEC2, PKD2L1, UBD, PTH, ANGPTL3, FUT9, GTSF1, RUMY2, ADGRD1, CNTN2, DMBT1, CKAP2L, RXRG, GTSE1, NMUR2, DEPDC1, HAPLN2, SACK1H, GRIA1, PTGER3, CA9, RAD51, CXCL11, MYBPC3, HJURP, PRRT2, SKA1, IGFBP1, CYP4A11, LRRC3B, PCDH9, ULBP1, NUF2, ADH7, PCDHB8, CARD11, HOXA9, CIRBP, HOXC8, IL36A, KLK5, COX6A2, TFF3, JMJD7-PLA2G4B, KIAA1549L, TAC3, MKI67, NOXO1, FAP, PKMYT1, SULT2A1, STMN4, XYLT2, PROX1, NOS2, CCR4, KNL1, LMNB1, ITIH6, AFF3, AADACL2, BRCA1, ZNF114, LENG8, SV2C, BIRC5, CCL22, CDKN3, F7, NPIPA8, NSG2, MYEF2, SLAMF8, VWA5B2, DHFR, SUCNR1, NXPH4, PEBP4, ZNF724, GPR150, CFAP70, CLDN8, ESCO2, LRP2, NPY2R, RMI2, ACAD11, NLRP4, ASB5, WNT2, MAL, AMT, FOXL2, KIF4A, IFI6, TRIML2, DNAH3, MYH13, GJB4, CORO6, P2RX2, ASCL2, SERPINA6, LIPG, C8orf74, TM4SF19, CLDN3, FCN2, H2AC14, HDC, CPS1, ISM2, F12, VRTN, CCL15, MUC2, SFRP1, MUCL1, H1-7, MYL2, LY6D, LILRA4, FSIP2, RGS11, PLA2G4E, PNLIPRP3, LINGO2, SPATA17, CLIC6, FPGT-TNNI3K, MAGEA4, NTRK3, ANKRD24, PRAMEF18, ARMCX4, GBP4, GNB3, SSX2B, XAGE1B, GABRQ, TNFSF11, NEXMIF, CLDN4, PAX2, RAB39A, CCDC166, ABCA13, ADAMTS1, PRSS56, TG, PLA2G7, RASGEF1A, GCNT4, KIF11, RBPJL, FLG2, USH1G, IL37, CSTL1, TMPRSS11F, OTP, MMP9, GSTM2, MUC7, GALNT15, MYOZ2, IL24, SLC7A3, REG4, IFNG, SGO1, HOXC9, IP6K3, CAMK2B, LYPD2, PKP1, ACSM1, LEFTY1, XKR5, RSPO2, GABRA5, SKA3, CALHM3, KPNA2, FOXB1, POMK, SCNN1B, S100A7, PPBP, HSD3B1, SLCO1A2, WNT7B, H2AC16, C2CD4A, FCN3, ADCY5, KRT40, IL32, ZNF280A, PRM1, CT83, FRMPD4, SST, UPK3A, BPIFA2, NEIL1, F2R, HPCAL4, SCNN1D, VTCN1, NPW, VIPR2, GABRR1, TBX20, SMYD1, CGB5, PRR9, DEFA1B, PLPP4, VWA5B1, ABCA10, ZNF860, ZAN, LHX5, DPEP1, MYBPHL, MTFR2, NPAS4, NR0B1, TRIM10, MPZ, ZP1, F9, TTLL3, VAX1, PDX1, CST5, FOXP3, ZNF695, FPR3, RAB19, LGR6, SCGB1D2, KRT16, SSX4, CSRP3, ACACB, PNMA5, EFS, SLC16A12, FGF22, LYVE1, PLP1, SPRR1B, UGT2B10, DLX3, CEACAM5, COX6B2, TBC1D16, IGSF6, EVA1A, NXPH1, MDFI, EPGN, ADGRG4, IL36RN, OLFM4, IQCF3, FGA, DEFB124, NTRK1, RBPMS2, APOE, KCNK2, CCL4L2, ANO3, IL11RA, CCDC175, SERTM1, LACTB2, TSHB, MYH6, SMKR1, LILRB4, DNAJC5B, EGF, NEK2, ADGRB3, BEST3, GPR146, CELA2B, GKN1, SOX30, PCSK9, POTEC, CELA3A, MMP3, LMX1B, SLC22A11, KIF14, SNRNP70, POF1B, EMX1, SERPINB5, SRPX, HIF3A, PMP2, PRR19, EFCAB12, PNLIPRP1, MYL3, HBG1, RAB26, CCN5, KIAA2012, GAD1, LRRC9, GABRP, CLEC2L, RBP4, C14orf180, KIF26B, HOXB13, C14orf39, ADAMTS18, GNGT1, TREM2, IDO1, FABP4, HMGB4, ZIC5, GRIA2, CTRB2, APOC3, ADH1B, SLC6A11, S100A5, PSD, CDH12, SAGE1, DTL, CHRNA1, CPO, GZMB, MMP12, PIRT, TMEM158, UNC93A, GPRIN1, DCSTAMP, GABBR1, LAMP5, CDH16, SSTR5, ACSM5, RERGL, FIGLA, ST8SIA3, LBX1, ABCA12, ATP4B, EGFL8, ADCYAP1R1, CD300LF, SHD, NEIL3, AKR1C4, LAMA2, HSPB8, MT3, NECAB2, MACC1, SNTG2, KRT9, ZIC2, IGFL4, SHCBP1, GAST, AIM2, ATP12A, FAT3, BOD1L2, MAGEA3, MTUS2, TCL1B, FANCB, MISP, ADRA2A, CKM, PMM1, CHGA, KYNU, BMPER, TNNT3, ABTB3, CYP1A1, IL23R, GPR87, UTS2, DSCC1, LMOD1, TRIM75, SOX9, TNFRSF6B, GUCY2C, KCNA5, KCNE2, FOXD2, MS4A4E, CAPN3, PLPPR4, PRDM13, ARMC3, EGFL6, CXCL1, NXF3, ATP2C2, ROS1, TSSK2, KIR2DL3, SPAG5, OAS3, LTF, CTCFL, PLIN4, ABCC5, CSF2, PLA2G2F, HOXC13, FAM153A, CWH43, IGF2BP1, DUSP9, MT1M, CDKN2A, NMRK2, CLDN7, RAD51AP1, MPPED1, HTR1D, PI3, ACAN, NPSR1, COL2A1, CCL24, SLC6A7, LCNL1, LGALS2, MYO3B, DYNAP, CYP4Z1, OR5K2, SNORC, SFRP4, MYZAP, VMO1, BANF2, NRXN1, S100A7A, SPX, NPPB, AURKB, MUSTN1, PPP1R1B, OLFM2, KCTD8, DLX6, KLK7, KLK4, PON1, PPFIA4, GRIK5, SIX3, ALKAL1, MYOT, CXCL6, KRT80, ARSL, STK31, PCLAF, GGH, C19orf84, FGF23, HTRA4, HELT, PPP1R14A, OLFM3, LGI3, PSG9, MRNIP, RFC3, SLC5A5, CHST13, PHYHD1, GLP2R, KLK8, CENPE, XKR4, DRGX, NBPF6, CLEC3B, OPN4, C4BPA, FLG, LONRF2, TDO2, PAEP, MYL7, APOBEC2, PDE1B, CDC45, EPHA5, CPA2, TRPV6, RNF17, MATN3, PADI1, SLC30A8, TPBGL, SLC6A14, HOXA11, FGF19, OTX2, LIMS2, MMP7, H4C13, PGC, NKX2-5, SLC4A11, MUC17, PRAME, ARHGEF37, ADHFE1, MYH4, IL4I1, ZMAT1, TMEM270, ZNF662, SEMG2, GJB7, COL1A2, GOLGA6L22, UBE2T, FCAMR, PKIB, AADACL4, ENDOU, FCGR3A, LAMP3, PF4V1, OLR1, ATOH1, ATP2B3, CACNB2, DHRS7C, PKHD1L1, KRTAP5-4, ATP6V0D2, ETV4, GH1, FAR2, SMIM11, GAGE13, PLA2G4B, ENHO, FOXJ1, LEP, KLK10, PGA5, SPINK4, CD70, CENPK, ARHGAP11A, CKAP2, MYBL2, TIMP4, CGNL1, ONECUT1, CCDC172, PHOX2A, KCNG4, RGL3, CFC1, CMTM5, COCH, SLC5A7, ORC6, CBS, UPK2, FANCA, DLL3, PSCA, PRR27, ADGRE3, WDR87, KRT36, CALML6, PM20D1, MAGEA11, SPDYE4, ALX3, LY6H, PIK3AP1, APOC1, GSTA3, HKDC1, PHF21B, SERINC4, BGN, LMOD2, CCL1, C21orf140, SLC35D3, ANGPTL1, KLK6, GRIN2D, SLC26A7, KCNJ15, CDCA2, CCR8, ZNF540, PGLYRP3, PAX4, RASGRF1, ENTREP1, FOXL2NB, PRC1, ADAM12, LDLRAD1, POTEE, ARPP21, ZSCAN18, ONECUT3, PAX9, NUP62CL, CAMK2N2, PRM2, GOLGA8B, ANKS4B, ANGPT4, CCNB2, WDR72, SEC31B, HOXC10, GABRA3, RIPPLY3, SEMG1, MEIS1, ADAMTS8, TDRD5, MTNR1A, PDZD4, SLC25A27, PHOX2B, PBK, SLC2A4, CA6, DEFB119, DNER, EDAR, ILDR1, CFAP47, HHATL, KRT6B, RDM1, FCHO1, HLA-DOA, SORCS3, ADAMTS12, ARL9, CYP2W1, PCDHA11, PDK4, XIRP2, DCAF4L2, SLC1A2, CHEK1, DNAH2, FOXM1, POLQ, CCDC180, ATP11A, TMEM100, SPRR2E, SYT8, GSDMA, KLHL10, DRC11L, SLC13A5, MYH7, AMELX, C6orf15, METTL27, ASXL3, KRTAP3-1, LEF1, ZNF367, NPB, IGFBP6, LIPC, SCN7A, CDX1, UBAP1L, CFTR, RIPOR3, MYL4, ECT2, ADAM11, GABARAPL1, CCDC9B, CYP2C9, CLPS, SERPINA7, TRABD2A, VSNL1, OXT, HTR2C, ALPP, ANKRD34B, DSG2, TBX4, DMBX1, LEMD1, SP9, CHAD, GINS4, PAX7, MAGEC1, IL23A, TMT1B, BAAT, TENT4A, MYOM3, GFAP, CR2, GINS2, DRAXIN, MUC13, COL21A1, MSX2, CNTN3, CHIT1, SACK1C, CIP2A, EPYC, ASIC3, IRX4, EN1, TMT1A, CAPN13, KCNK9, MAT1A, ANKUB1, PRL, ALDH3A1, SAA2-SAA4, IZUMO4, DCAF12L1, HMGB3, SERPINB3, EPOR, GRIP2, RAD54L, MRGPRX2, NAA11, SGO2, LAMB4, RRM2, CGAS, ITIH2, TMEM240, ANXA8, OTOR, CADM3, CPN1, ALDH1L1, LSMEM1, ULBP3, TMEM35A, NIM1K, TRIM63, CDC25C, CDC20B, LCN10, FBP2, TTYH3, KRT14, TMEM26, DAPL1, SLC35G3, EFNA3, VXN, GABRA1, CCNB1, UBQLN3, ERVMER34-1, DKK2, POTEF, NKX1-2, ANKRD18B, SPC25, AQP12A, LRRC52, TYMS, HPSE2, TRIM50, SOX10, ASF1B, MET, ACTA1, ANTXRL, GOLGA8S, AARD, IFNL1, ULBP2, H2AC17, HACD1, SSX1, CDCA5, GRHL3, SORBS1, HOXD11, CPXM1, HRH2, TEX19, NPFFR1, S100G, HTR1E, KRT77, GSTT2, GABRD, GBP5, REG1B, DMRTC1B, BRIP1, ESM1, LY6E, CSAG1, ANOS1, CYP4A22, KIF23, BMP10, MFAP2, MAGEB2, STIL, FEZF1, AKR7L, GPR158, HORMAD1, GPR19, BTN1A1, MUC5B, SULT1C2, TDRD10, TTK, APELA, PCSK2, CTSV, TENT5B, ASB4, CYP24A1, GPIHBP1, ZSCAN10, EPHX4, CDSN, COL28A1, ABCC8, CSAD, RNF43, LHCGR, MYB, UBE2U, F2RL2, ADAMTS20, LCN15, VSTM2A, TUB, TTC6, FAM180B, SSX2, WDHD1, GUCA1C, KLHL40, C1QTNF7, FAM169A, HGFAC, PGA4, OR2B6, PTPRO, MT1G, LHX1, PLA2G2A, PNCK, MMP13, EPHB2, EREG, GSTM5, APCS, LAIR2, RBFOX3, TNFRSF11A, DEPDC1B, SERPINB4, GBGT1, SGCG, GRIA3, PODNL1, ENGASE, KIF18B, CCDC154, KIFC1, ANGPTL7, LGR5, NCR3LG1, PRRT4, KIF4B, CYB561D2, POU6F2, CNGA3, FERMT1, CENPI, CLEC4C, CSAG3, PRB3, CLSPN, IQANK1, VCAN, PCP2, MSR1, GOLGA8A, SLC9A4, ADRA1A, NBPF4, GABRG3, ATP1A2, CALB1, MAGEA9B, SIX1, RBM20, ZNF385B, SRMS, LGI4, DMRTA1, IGFL2, CD80, ZNF471, KRT6C, PAIP2B, LIFR, STRA6, CCL18, PLAC1, GINS1, CYP4F8, PAH, SYNPR, ITGA7, ACTBL2, FDCSP, LRCOL1, FGF17, HROB, SCEL, SPACA6, CYP2C8, MDK, SLAMF9, KCNG3, AMY2B, NEB, MEST, TMEM8B, HEPN1, GPT2, GRIK2, CARNS1, CHODL, FHL1, PTGDR2, CCNA2, INSRR, CPLX3, BRCA2, GOLGA8T, TNFSF13B, PAGE2, PRSS41, RDH12, LCE1E, IYD, GCKR, KIF18A, AFM, ANKRD45, CXCL13, PADI3, SSX4B, CFAP126, CLEC17A, ACTL7A, QPCT, KIR2DS4, OTX1, PALM2AKAP2, RSPO4, PRSS51, SOX4, PER1, CRACD, PLCXD3, GPR6, PDILT, STARD9, HOXB9, CCN6, OAS2, MORN5, AZGP1, KCNS1, FNDC5, DLEU7, AOX1, CENPU, FNDC1, SGCA, LAMC2, LCN6, COL10A1, BARX1, ARHGDIG, STAC2, H3-7, CCKAR, MUC3A, PGLYRP4, WNT10A, HOXA10, LRRC15, SCUBE2, AGER, APBB3, IZUMO2, GAL3ST2, KPLCE, GHRL, EYA1, CDT1, COL3A1, ANO7, GLDC, DEFA5, IL2RG, NRAP, DPPA4, C2CD4D, MAGEA6, SPIB, SPP1, GNL3L, AGT, SOX14, GOLGA6L9, MXRA5, NBPF8, S100A2, B4GALNT2, FXYD1, LGALS9C, PMEPA1, HS3ST4, AASS, NCAM1, MAGEA10, ERFE, EXO1, RGR, ACTC1, GHR, FXYD6, GGTLC3, CPA1, KCNB1, APOBEC4, SERPINB2, NCAPG, CDK3, PRSS53, TPH1, SPMIP8, GADD45B, TINAG, BOLL, CCL3L3, PRR7, HOXC6, IL33R, SLC34A2, COL19A1, DPT, CCDC13, SYT13, IGF2, KLK15, ABCA6, ZBTB16, MYOC, HOXC11, KIF20A, CNMD, APOBEC3B, HPR, CST2, FKBP5, PRSS21, GPRASP1, CEL, CDCA7, C12orf56, CUX2, PGM5, LY6G5B, MIOX, TCL1A, LPO, NOTUM, FAM111B, IGFL1, ERO1B, SYCN, CBY2, ERVV-1, MATCAP1, TPPP2, FAM20A, DPY19L2, RCOR2, BHMT2, HLA-DQA2, NXPE1, PAX5, CEACAM6, MYL1, MT1X, IGFBPL1, MESP2, SYPL2, ARMC12, ITGA11, AURKA, KRTAP5-5, CALCOCO1, CELA3B, ATP4A, FIBCD1, ABCA9, RUMY1, PIMREG, TFF2, LVRN, EPCAM, DPF1, CT55, TFAP2A, SPANXB1, AKR7A3, CCDC190, NANOGP8, TNNI3, TMPRSS4, ADAMTS13, CDCA8, BTBD16, ADAM33, PTH1R, CKS2, TDRP, LIPJ, TSNAXIP1, TPM2, IQGAP3, HELLS, IZUMO1, CAMK2A, CTRB1, SRRM4, ZNF286A, IRX3, FAM107A, TP73, VGLL1, GOLGA8N, KCNJ11, SERTM2, PLA2G2C, COL8A1, NPR1, PRKCG, ETNPPL, CARTPT, TKTL1, PARPBP, NEUROG3, CDC6, DAW1, PAGE5, ACHE, SCGB1A1, OR2I1, H3C11, ARG1, EOMES, TBL1Y, VSIG2, FZD2, SLC28A3, BMP8A, FCGR1A, CHRM2, DSG3, NR4A1, CELF6, WNT11, ELOVL3, LHB, G6PC2, CCDC183, RAP1GAP, SLC27A2, NUSAP1, CENPF, PNMT, IBSP, TMPRSS12, HLA-DQA1, TPX2, NGB, VIP, NNAT, HAND1, RIC3, PDZRN4, GOLGA8M, MYH1, ZFP42, EPHA6, PLA2G1B, MMP1, VNN1, TNNI3K, BHLHA15, CTAG1B, CFC1B, RHOXF2, MYRIP, NDST3, PPP1R3C, RNF112, C7, MEX3A, IGF2BP3, CYP4X1, STPG4, GSTT4, CCL7, TMEM52B, KIF15, DPP6, SALL4, H3C12, AKR1C2, CEACAM7, COL4A6, WDR86, PYGM, ALPG, CXCL5, APLNR, CAB39L, NANOS3, MROH2A, MS4A15, DUOX1, EGR4, PTF1A, ALX1, MTERF2, NXF2, TARDBP, BCAN, HPN, BAMBI, ATOH8, TNS4, TRIM54, CTAG1A, ECRG4, S1PR3, LIN28B, CYP26A1, PIWIL1, SLC26A9, LRP8, MYH3, HOXA1, ELF5, CA5A, MAMDC2, MUC16, KRT85, KRT2, TPO, GJA3, ALDH8A1, ALOX15, BIRC7, NEFM, TP63, GABRB1, DMGDH, ALKAL2, CCL20, KLHDC8A, POU5F1B, SP6, ARHGEF26, CDC20, GMPR, GIPR, GUCA2B, HAND2, ADCY8, TSPYL2, CBX2, TNFSF18, PNPLA1, FYB1, RTL3, MEIOSIN, CDH3, PLA2G2D, MIA, DMP1, GLUL, GCM1, MYH2, ESRRB, TRIP13, RSPO1, UGT2B4, COL4A5, HMGA2, GRIK1, MCM4, CDH7, CREG2, SPDYC, LIN28A, IGSF9B, DDIAS, NR2E3, PTH2R, TMEM178A, ITGA8, MAGEA1, KRT23, TMCO5A, MT1A, FRMD1, GAPDHS, FOXD1, CXCL10, MELK, DLGAP5, SMCP, PLEKHS1, KCNK16, PRR11, CTAG2, MGAM2, C19orf81, GFRA4, MSLN, CHST4, APOC2, LRRN4, SH3BGR, SMC1B, VEGFD, CHIA, NEURL3, HOMER2, PI16, FAM217A, RXFP4, TAGLN3, SERPINA9, SLC25A4, PHYHIP, MND1, ARHGEF25, ATCAY, PLPPR3, PRIMA1, AKR1C1, CLEC5A, CLPSL2, RAET1L, PPIAL4G, SCN4A, KIF20B, RIBC2, TBR1, CLCNKA, FAHD2B, H2BC17, MB, H3C7, PRPH, NDC80, NTS, WDR62, TMEM89, FAM81A, MAP7D2, HPSE, H3C8, SULF1, OLFML2B, CYP4B1, CHRNA5, TCEAL6, H1-5, H4C3, ASB11, CNTNAP2, TERT, LIPF, ERBB2, GBX2, B3GAT1, ASB10, DNAAF3, HOXD10, GPM6B, RD3, TRIM73

Column: mmc7.xlsx-BRCA-network
Caption: Supplementary data 7
Genes (7): CST1, CELA3A, MAGEA6, MAGEA3, REG1B, CST4, CELA3B

Column: mmc7.xlsx-BRCA-log2fc
Caption: Supplementary data 7
Genes (9): ANGPT4, CDC25C, CDT1, FGF8, CCL7, AKAP12, KIF23, MCM10, KPNA2

Column: mmc7.xlsx-COAD-log2fc
Caption: Supplementary data 7
Genes (6): MET, PTPRO, NTRK1, PHKG1, SST, CAV1

Column: mmc7.xlsx-ESCA-network
Caption: Supplementary data 7
Genes (7): MAGEA3, MAGEA4, MAGEA2, MAGEA6, CST1, MMP13, MAGEA1

Column: mmc7.xlsx-ESCA-log2fc
Caption: Supplementary data 7
Genes (8): SERPINE1, PTPRO, MET, SERPINA1, ITGB4, AGT, MMP8, MMP13

Column: mmc7.xlsx-KICH-network
Caption: Supplementary data 7
Genes (8): CALML3, SLC22A6, AQP2, SLC36A2, FABP1, NPHS2, PRODH2, CRYAA

Column: mmc7.xlsx-KICH-log2fc
Caption: Supplementary data 7
Genes (8): SCNN1B, SLPI, PROC, PTGIR, GRIN1, PON1, KCNH2, DAO

Column: mmc7.xlsx-KIRC-log2fc
Caption: Supplementary data 7
Genes (8): PAPPA, HLA-DPA1, HRG, CD8A, PDGFRA, FGA, CD3G, HLA-DPB1

Column: mmc7.xlsx-KIRP-network
Caption: Supplementary data 7
Genes (8): AQP2, GP2, CPNE6, HMX2, VSTM2A, UMOD, CALB1, DMRT2

Column: mmc7.xlsx-KIRP-log2fc
Caption: Supplementary data 7
Genes (9): CNTN1, NHERF2, TRPC3, PDGFRB, EREG, NOS1, NPHS1, WNT5A, SLC8A1

Column: mmc7.xlsx-LIHC-network
Caption: Supplementary data 7
Genes (8): MAGEC2, XAGE1B, DCAF4L2, MAGEA6, XAGE1A, MUC7, SSX1, MAGEA1

Column: mmc7.xlsx-LIHC-log2fc
Caption: Supplementary data 7
Genes (9): CDKN3, KRT1, RAD51, MAD2L1, KIF23, CDCA8, UHRF1, BLM, MCM10

Column: mmc7.xlsx-LUAD-log2fc
Caption: Supplementary data 7
Genes (6): MET, FGF5, CDH1, ORC1, CDC45, PTPRB

Column: mmc7.xlsx-LUSC-network
Caption: Supplementary data 7
Genes (7): MAGEA6, MAGEA4, MAGEA2B, MAGEA10, MAGEA1, MAGEA3, CALML3

Column: mmc7.xlsx-LUSC-log2fc
Caption: Supplementary data 7
Genes (9): ALOX12, EPHA6, EPHA8, EPHA7, EPHB3, KIF23, EPHA1, H3C12, ITGB4

Column: mmc7.xlsx-PAAD-log2fc
Caption: Supplementary data 7
Genes (5): EPHA7, MST1R, MET, ROS1, AXL

Column: mmc7.xlsx-PRAD-network
Caption: Supplementary data 7
Genes (7): ANKRD30A, CELA2A, MUC7, CELA3A, CLPS, CYP11B1, PRL

Column: mmc7.xlsx-PRAD-log2fc
Caption: Supplementary data 7
Genes (8): NTF4, ANGPT4, CLPS, COL2A1, PNLIPRP2, PGF, COMP, FGF17

Column: mmc7.xlsx-SKCM-network
Caption: Supplementary data 7
Genes (9): KRTAP3-1, KRTAP2-2, MAGEA4, KRTAP1-3, MAGEC2, KRTAP3-3, KRTAP2-1, CYP4F8, MAGEC1

Column: mmc7.xlsx-SKCM-log2fc
Caption: Supplementary data 7
Genes (9): RGN, HOXB7, FCGR1A, SUMO4, CDKN3, TYR, ITGA4, EPHB3, GJA1

Column: mmc7.xlsx-STAD-network
Caption: Supplementary data 7
Genes (7): MAGEA6, HOXC12, MAGEA4, MAGEA3, MAGEA1, MAGEA2, CST1

Column: mmc7.xlsx-STAD-log2fc
Caption: Supplementary data 7
Genes (8): ORC6, TP73, CLSPN, ORC1, MMP13, CDT1, ECT2, MCM2

Column: mmc7.xlsx-THCA-network
Caption: Supplementary data 7
Genes (9): ARHGAP36, TRPC5, PRL, SLC18A3, GP2, ADCY8, PTH, DCSTAMP, DMBX1

Column: mmc7.xlsx-THCA-log2fc
Caption: Supplementary data 7
Genes (9): CTRB1, SERPINA1, MDK, EREG, SERPINA5, ELANE, TGFA, FGF23, SERPINF2

Column: mmc7.xlsx-THYM-network
Caption: Supplementary data 7
Genes (5): ALAS2, HBG2, HBB, HBA1, HBA2

Column: mmc7.xlsx-THYM-log2fc
Caption: Supplementary data 7
Genes (5): HGF, ERBB3, CHEK1, RAF1, PDGFA

Column: mmc7.xlsx-UCEC-network
Caption: Supplementary data 7
Genes (9): CRABP1, DKK4, AOC1, ACTL8, ZIC2, ELF5, CLDN6, C6orf15, CTCFL

Column: mmc7.xlsx-UCEC-log2fc
Caption: Supplementary data 7
Genes (9): CENPF, DTL, MST1R, GRB7, LRP1, PTPRT, ITGB7, PRC1, GALNT15

Column: mmc4.xlsx-BLCA-source_genesymbol
Caption: Supplementary data 4
Genes (332): KCNQ4, HJURP, NR4A1, RELN, RAD51, ADAMTS5, FLNC, AURKB, DKK2, POLQ, MYRIP, MITF, PTGFR, KLF9, PRKG1, UBE2C, SEMA3A, DTNA, KLF4, MAPT, GNAZ, PLK1, AMBP, CCL2, CDX1, MCM2, NEXN, CCR3, DMD, P2RY14, ESR1, BOC, CDK1, CDC25C, FGF2, RXRG, CENPE, FBLN5, CACNA1H, NCAPH, MYB, BRIP1, TLN1, PTX3, DMPK, PTCH1, SALL4, HNF4A, GAL, PER1, GNAO1, TTK, JAM2, CXCL5, H1-2, KCNG1, SLC8A1, HSPB8, INHBA, CLDN5, CMA1, SPAG5, PTGER3, AGTR1, NCAM1, SCUBE3, UCN2, PBK, RGS2, FAT4, CAMK2A, E2F2, TCN1, PDZK1, DLG2, PLEKHH2, MYBL2, CTSE, RSPO4, SST, TSLP, GADD45B, EEF1A2, NRCAM, IL1RAPL1, KCNA5, GATA6, UBD, MKI67, AOC3, RSPO1, PKDCC, PKD1, MCM10, NCS1, MUC16, ITGA1, TP73, CDCA8, KY, HSPB6, CDC25A, SSTR1, UHRF1, MMP11, CDC20, ADRB3, SFRP1, GRM7, FGF9, CXCR2, TNNT1, PITX2, FLNA, CNTNAP2, GINS1, SOD3, CCNB1, HMGA2, ZIC2, IGF2, GPRASP1, AQP2, MYLK, BRCA2, LMNB1, NRXN1, ANXA6, CLDN3, SPC25, PTGS2, RUNX1T1, TEAD1, KCNAB1, HOXC8, DIAPH3, TPSAB1, SPC24, GALR1, MMP9, TWIST2, NPR1, ABCA4, ITPR1, ANK2, GH1, KCNMA1, CFL2, ADRA1D, EGR1, ACTN3, SYNC, BIN1, PGR, CLSPN, SKA1, KRT5, FBN2, CCNB2, APBB1, NEFL, FOXM1, NXPH3, TRPC4, TGFB1I1, PDE4D, PRSS2, KCNMB1, TAC3, FHL1, FGF10, AURKA, SKA3, ITGA5, CHRM2, GRIN1, HAND1, ADCY5, GRIA1, MYO3A, TPM2, SIX1, GPR17, PRLHR, RNF180, EREG, CCNA1, PPP1R12A, TRIP13, GAS7, WNT7A, ACTN2, ACTC1, CNN1, MAP1B, HSPB2, BIRC5, DCN, BDKRB1, A2M, AKAP6, COL14A1, TPM1, SPP1, CCNE1, MMP13, TNNT2, FERMT2, PALLD, PRKAA2, SERPINA1, RGS20, DES, BUB1B, ELANE, CNTN1, SLC2A4, CDKN2A, CCNA2, MELK, ADRA2A, SMTN, MAPK15, ADCYAP1R1, CDX2, NTF3, WIF1, BLM, MSLN, KCNA2, CKS2, GSN, KIF15, CACNB2, CCL18, MAP1A, BUB1, ITGB3, CDON, MPDZ, CCL14, TSPYL2, TRIM63, SCUBE1, EME1, PLK4, ZBTB16, RYR2, PRKCB, ETV4, PHKG1, NDC80, E2F1, FBXO32, MYOCD, PTHLH, ATF3, TACR1, ISG15, NTN1, VIL1, ASB2, CDC45, VIP, RAD51AP1, WNT3, SPRR1A, SOX10, MMP1, ORC6, AKT3, FANCA, CNGB1, ACTA1, AOC1, CDH15, NLGN1, LRRK2, FOS, CCN2, MAD2L1, TPX2, CCNE2, IL6, HHIP, TBX5, KRT14, TSHZ3, THBS1, KIF23, KIF20A, FGF11, PKMYT1, KCNB1, ADCYAP1, DOK6, PDGFRA, ST8SIA2, FGF7, NEK2, CENPA, DTL, CDT1, H3C15, HTR1B, RNF112, FAM107A, MSI1, GATA1, TPSB2, ORC1, WWTR1, HBEGF, PDZK1IP1, JAM3, MYCN, TRPC3, WNT2, SHH, ZEB1, FBLN2, FGFR1, NUF2, PRPH, MFAP2, HDAC4, MUSK, ACKR2, NR2F1, NTRK3, PGM5, CACNA1C

Column: mmc4.xlsx-BLCA-target_genesymbol
Caption: Supplementary data 4
Genes (381): HDAC4, PBK, SMTN, JAM2, SPRR1A, TRPC3, H1-2, IL6, AKAP12, ACKR1, GRIN1, DMD, RECQL4, CDC25A, MMP9, ADAMTS5, CDCA8, SORBS2, CRYAB, VIL1, CCNE1, KCNMA1, CENPF, RNF112, HMMR, LMNB1, AURKA, SOD3, PLXNA4, IRAG1, GH1, DCHS1, THBS1, CXCL5, RAD51AP1, FHL1, HBEGF, KRT14, CCNA2, MUC2, AQP2, ITGA1, CDT1, IL1RAPL1, PRKAA2, CRLF2, HSPA2, DDR2, ADCYAP1R1, MYLK, MPZ, KCNMB1, ANXA6, NCS1, WWTR1, PDE4D, VIPR2, TPM1, STIL, PDZK1IP1, SKA3, A2M, ATP2B4, PRICKLE2, GATA1, FXYD1, KIF20A, BIRC5, SCN11A, PCSK2, CTSV, GADD45B, NUF2, GNAO1, NLGN1, WNT7A, GSN, PKMYT1, TPSAB1, SHH, E2F1, CDCA5, CACNA1H, GNAL, FANCA, KCNB1, KRT5, MCM10, RRM2, MPDZ, CDC20, NEXN, GTSE1, THSD4, STMN1, MKI67, EXO1, FGFR1, GRIN2D, MAD2L1, PAX8, TGFB1I1, HSPB2, MYT1, TPX2, AKAP6, AGTR1, SPP1, DES, CCN5, ORC1, CDCA2, COL4A6, F10, ADCYAP1, SALL1, KLF9, CDC25C, JAM3, KISS1, TACC3, SPC24, AURKB, FGF9, TP73, TNNT2, UGT1A10, NRXN1, MSI1, DLGAP5, ERCC6L, DCN, CDC6, PGM5, CSTA, CNTN1, DTL, RLN2, MMP13, LAMC2, TNS2, PGR, NFIX, FLNA, MYL9, KCNAB1, TPSB2, KIF11, NCAPH, PDZK1, PPP1R14A, CACNA1C, SLC26A3, TOP2A, CAMK2A, DTNA, SYNC, FBXO43, RAPSN, UHRF1, NUSAP1, RNF180, MMP1, ROR1, BLM, KY, SLC8A1, CXCR2, GRIA1, CKS2, SYT12, EPHA5, HSPB7, TEAD1, GAS7, CDKN2A, CDX2, ACKR2, MCM2, TAC3, BUB1B, UNC5C, NCAPG, KIF2C, TH, NPR1, ZWINT, RERG, PLEKHH2, KIFC1, SPAG5, GPRASP1, TLN1, KCNG1, EPM2A, CLDN5, NTF3, DOK6, ATF3, LRRC7, DEPDC1, NCAM1, PTCH1, SIM2, SLC2A4, PKD1, HHIP, EEF1A2, TNNT1, SLC26A5, BUB1, PRSS2, TNFRSF11B, FBLN5, NR4A1, TACR1, EME1, CCNA1, EPHB1, PRKCB, RYR2, SLC15A1, CACNB2, PLAU, TGFBR3, GFRA1, GHR, TBX1, SOX10, HNF4A, GINS2, TSPYL2, ORC6, CACNG4, NR2F1, H3C15, MYOCD, KIF23, FGF10, MSLN, CYP17A1, KIF15, SCUBE3, MUC16, BOC, PLN, DUSP1, ESR1, DCT, HAND2, RXRG, GALR2, ETV4, H2BC11, PTGS2, RGS20, ACTN3, ASF1B, SKA1, FLNC, MITF, NTRK3, KIF4A, MYO3A, EPHA6, FGF2, CDCA7, CNTNAP2, MAPT, TRPC4, NRXN2, CDC45, RGS2, ITGB3, CCL2, HJURP, SSTR1, AMBP, KCNA2, PPP1R12A, EPHA3, SERPINA1, MYCN, TRIM63, CTSE, PCSK9, EGR1, ASPM, E2F2, CLSPN, GNAZ, ACTG2, HOXB9, MAP1B, TTK, KIF18A, ST8SIA2, NDC80, SVIL, MAP1A, TPM2, ZIC2, TAGLN, MYB, ZBTB16, IL2, LGR5, ABCA4, CENPE, ELANE, SPC25, ADCY5, HSPB6, MUSK, PER1, PTGFR, SCUBE1, UBD, CNGB1, KCNA5, AOC1, CNN1, CCR3, ESPL1, FZD2, AKT3, RAD51, LRRK2, CYP1A1, APBB1, CDON, PDGFRA, ACTN2, UBE2C, CCNB2, KREMEN2, CDK1, FOXM1, PLK1, NRCAM, ITGA5, ITPR1, ACTC1, BDKRB1, FBLN2, FGF7, PDE5A, TK1, CCNB1, BRIP1, PTH2R, PRPH, POLQ, TSHZ3, CALD1, FBN2, CCDC80, COL4A4, PLK4, RUNX1T1, BRCA2, MYBL2, NEFL, CENPA, MFAP2, TRIP13, COL14A1, FBXO32, OTX1, ANK2, ASB2, FOS, SYNE1, CLIC3, CAMK2N2, MEIS1, BIN1, EPHA7, ACTA1, CEP55, PALLD

Column: mmc4.xlsx-BRCA-source_genesymbol
Caption: Supplementary data 4
Genes (411): SPAG5, PTX3, TGFBR3, APOB, CLDN19, GJB2, LEP, CCL20, CASQ2, BMPR1B, OLFM3, DIAPH3, AOC1, RAD51AP1, CLCA1, F3, MMP13, SLC4A1, SOX2, EPO, GPLD1, CTSE, CAV2, FLT4, CXCL11, FABP4, LRG1, DTX1, DLL1, AKAP12, CLSPN, ADAMTS5, TLX1, RECQL4, CCL11, KRT18, BLM, WT1, KCNH2, DMD, PTPN5, NODAL, CXCL13, GALNT6, TACR1, H2AC13, SERPINF2, LACRT, ATAD2, FOXO1, FXYD1, RBP4, MYL2, HOXA4, SCN5A, NPW, ZBTB16, CXCL10, KIF20A, TENM1, ASCL1, ADRA2B, TPO, TPX2, PPARG, BIRC5, BRIP1, GINS1, S1PR1, PKDCC, SPP1, LEPR, NEK2, ORC6, ADRB2, FGF2, CDCA8, FN1, HES6, E2F1, RET, ARNT2, NR1D1, H3C12, H3C15, CDC25C, CIDEC, F7, CCNE1, SRL, MUC2, NDC80, ERG, PNPLA2, GH1, ECT2, HRC, NHERF1, ACE2, LIPF, ATP1B2, AMY2A, CDC25A, COL1A1, WIF1, KCNG3, CCL7, SNTG2, MYH3, CXCL9, NTF4, KDM5D, ESR2, GINS4, IL6, PTGIS, CAV1, KCNAB1, SPC24, BCL6, GPR17, RAB26, KLK3, TSHB, PYY, BMX, MCM2, BMP10, PLN, RAD51, LTB, GATA4, DUSP1, TSPYL2, MUC3A, LHX9, E2F2, SKA3, UHRF1, CDKN3, CHAD, CCL17, DEFA3, LTA, MELK, CPM, SPC25, SRMS, RGS4, EFNA2, PRSS1, CCNB2, IL33, PAX2, MATN3, HTR4, NPAS4, IGF1, CDC6, FOXA1, EME1, NR4A3, SV2B, HTR2C, NPPB, CFD, SIX3, VIP, BGN, F10, ORC1, NLRP7, MMP12, EDNRB, ADM, HOXA5, PAK6, APOA4, NEURL2, EFNA3, DCN, CCNF, ISG15, CDK1, NGB, PLIN5, MYOM2, ROS1, KCNG1, SORBS1, CNR1, DTL, OPRD1, UBE2C, MYBL2, PAX5, KRT8, KLF4, KIF4A, ANXA1, FGF7, COL17A1, FOXP2, TRIP13, SYT1, KIF15, CDC20, ADORA2A, CNTFR, LDB2, TNP1, PRPH, PLK1, ALX4, PER1, CDKN2A, LEF1, NMB, HTR2A, PBK, PRDM16, CRP, EBF1, CGA, HBA1, COL2A1, RPE65, BMP2, FUT2, CD209, AOC3, BUB1, AVP, PDX1, HCRTR1, GATA3, FZD4, CXCR3, ADAMTS1, NPPA, TAL1, E2F7, HJURP, TRDN, KCNH1, ERBB2, OXTR, MUC13, UTS2, PLK4, CKS2, PNLIP, FGF8, GALR1, GAD1, AIRE, RUNX1T1, BUB1B, GP2, ADIPOQ, COMP, CENPA, PTTG1, ELANE, CEACAM8, MAFF, AURKB, MYOC, AKAP5, PGM5, USP44, INHBA, EZH2, CGB7, CEBPA, WNT8A, C1QTNF1, GJB3, RNF112, HPN, TTN, KCNJ10, CDKN1C, DEFA1B, MMP9, ASF1B, CNN1, ROBO3, KCNMB1, CCR4, KISS1, SSTR1, ANGPT4, PPP1R3A, CCL21, F12, IFNG, CNTNAP2, NPR1, CMA1, AURKA, NR4A1, CCNA2, PROK2, GPC3, ABLIM3, PTK6, FFAR3, F2RL3, ANGPT1, RASD1, KCNA2, NKX2-5, CDT1, ACTA1, CTRB1, FOXP3, MUC1, GNAI1, VIL1, GPRASP1, HOXC11, NCAPH, HBG2, CCNB1, PAX3, ACTC1, MCM4, ID1, INSM1, RACGAP1, ITGA7, PROK1, HBZ, CLEC4M, CEACAM6, PRC1, PF4, DEFA5, PGLYRP3, MMP1, GALNT15, TBX2, PGLYRP4, TGFBR2, LAD1, TTK, TTBK1, CAV3, NUF2, ESR1, NELL2, INS, KCNA4, TFF1, ARX, PKMYT1, C4BPA, UBD, GSN, KCNJ6, KIF23, CKM, PLA2G2A, EPAS1, RXRG, SKA1, FHL1, KCNJ16, KPNA2, CDC45, FGF5, ADRB3, CCNE2, ODF1, LIPE, FGF17, FLT3, HBB, MRGPRX2, TG, GRIN2B, DDR2, H1-5, MKI67, APCS, UBE2T, CIDEA, LPL, KCNA5, CLPS, HBEGF, PRKAR2B, POLQ, MAD2L1, ALPP, BMP6, FOXM1, JPH2, OXT, MSLN, TFF3, CR2, CFL2, KCNB1, LMNB1, MCM10, CRYAB, CHRNA1, MME, KCNJ3

Column: mmc4.xlsx-BRCA-target_genesymbol
Caption: Supplementary data 4
Genes (481): F12, PKMYT1, PLK1, APOB, PGLYRP4, CIDEA, CYP17A1, BMP6, ALX4, KCNA5, FGF2, S1PR1, ADAMTS5, MKI67, LRG1, ZPLD1, ODF1, TPX2, NPY1R, ZWINT, CDC25A, CD209, TGFBR3, CCR8, GALNT6, CD24, KIF4A, RECQL4, KCNJ3, SIX3, GALNT15, PGM5, H3C15, GP2, CD36, PBK, DDR2, FCRL4, CDH18, NGB, DUSP1, PTH1R, OLFM3, TFF3, CDKN3, PTTG1, LTB, NPR1, PLAC1, HBZ, KIT, KPNA2, HJURP, GPRASP1, BMX, AIRE, BCAS1, LDB2, NPPB, HBB, TBX2, EPHA8, STMN1, CES1, NEURL2, H3C12, KLHL1, VWF, MMP13, ADRA2B, CDC25C, SCN5A, TH, ALDH1A1, NCAPH, ALPP, TNP1, UGT2B17, SPC25, CDKN1C, PPBP, CRP, C4BPA, TLX1, TG, ASPM, CDC45, GNG4, MME, ACE2, SPC24, KIF15, CDC6, PLIN2, GPIHBP1, MUC3A, TXNIP, PCK1, MAPK8IP2, CKS2, GSN, VIL1, AVPR1A, FUT2, KISS1R, KCNA4, SDC1, NPPA, ACKR1, RAD51AP1, CCNB1, NBPF4, SOX2, LPL, PDK4, NLRP1, BAMBI, ERCC6L, LHCGR, CKM, ERBB2, APOA4, OSR1, CGA, CEBPA, CNTNAP2, ASCL1, CAV1, NOTCH4, KCNMB1, CAPN3, CDC20, OXT, NDC80, ANGPTL4, CDCA5, SIK2, ASF1B, H2BC11, CEACAM8, KCNJ6, NPBWR1, ESR2, AURKA, ANXA1, SORBS1, CLPS, UBE2C, BUB1B, CEACAM6, KCNG1, H1-5, SLC4A1, STIL, ADCYAP1R1, MCM10, PF4, BLM, RPE65, GPLD1, TACC1, FEN1, TTK, TNNT1, ATAD2, SLC2A4, RASGRP1, CLEC4M, RET, IL33, OLR1, MYH3, TK1, KRT8, KCNJ10, NUF2, ACTA1, CTRB1, PROKR1, CHAD, MYOM1, CFD, MEIS1, RGS4, RAB25, SCTR, BIRC5, RRM2, RAB26, CCL7, ROS1, PTPN5, GJB2, PKIB, BPIFB1, ADRB3, DEPDC1, PNPLA2, SPAG5, GNAI1, GRIN2B, ARNT2, FABP4, USP44, LIPF, EBF3, TFF1, TSPYL2, KIF11, PACSIN1, LMNB1, FLT3, EXO1, ORC1, CD19, COL2A1, FANCI, DCN, CETP, PRC1, LEF1, TOP2A, LTA, CDCA8, TRDN, HTR4, ACKR5, PPP1R3A, SAA1, ZBTB16, GRIA2, ACVR1C, ATP1B2, CYP3A4, BRIP1, TACC3, ORC6, KIF24, KCNJ16, CCNE1, CDKN2A, KIF20A, PAX3, EME1, LEP, F7, HPN, EPO, KIFC1, UBD, GJB3, MYOC, LIPE, APCS, FOXH1, RACGAP1, HP, FZD4, LEPR, MAD2L1, TTN, NCAPG, HBEGF, PER1, SSTR1, CPM, GINS1, LHX9, PLN, AVP, NLRP7, DEFA1B, GINS2, OPRD1, DLGAP5, OXTR, RBP4, F10, CDK1, MATN3, KCNA2, MYT1, BMP2, MYOM2, KLF4, CIDEC, AKAP12, SKA1, IL6, TERT, C4B, PSG1, EPAS1, ITGA7, NGFR, MYBPC3, TGFBR2, DEFA3, CXCR3, EDNRB, GATA4, PRSS1, KLK3, HRC, SERPIND1, ADM, MYBL2, KCNB1, PNLIP, CDH23, CCL17, NPY2R, SV2B, MCM2, AURKB, NR4A1, AVPR2, E2F1, FBXO43, PTGIS, KIF18A, AOC1, SERPINF2, SYT1, ID1, CASQ2, NR1D1, BCL6, ESPL1, NELL2, IGF1, TENM1, CAV3, CCNF, RUNX1T1, AKAP5, GATA3, RAD51, ADH1B, NPAS4, KRT18, CENPA, COL17A1, TMPRSS6, CLCA1, ADRB2, IGFBP1, GINS4, HBG2, PLK4, FN1, MYL2, DTL, NPHS1, FOXM1, ABLIM3, PRPH, KIF2C, IFNG, CENPF, HBA1, KCNG3, AOC3, STARD10, IGFBP6, COMP, TRIP13, EBF1, CCNB2, FHL1, BUB1, AMY2A, INS, NUP210, KLF2, GHR, CENPU, H2AC13, E2F8, PMAIP1, CCR4, ROBO3, WDR62, IL33R, GRM4, PLA2G2A, LAD1, RAMP1, MUC1, DMD, PRL, GPC3, ITGA10, SKA3, MMP1, GFAP, EEF1A2, NUSAP1, PTK6, UHRF1, PGLYRP3, CCNA2, RMI2, KIF23, WT1, JPH2, NKX2-5, CHRNA1, DEFA5, PLIN5, HCRTR1, ECT2, FOXP3, POLQ, CDCA2, CEP55, RNF112, CACNG4, TYMS, TSHB, F3, ALDH1A2, SHCBP1, INSM1, CLSPN, CXCL10, CNR1, FOXA1, RXRG, BRS3, BMPR1B, BGN, NR4A3, ELANE, MCM4, ACAN, PRKAR2B, LCT, TRH, CDH5, WNT8A, NHERF1, CSN1S1, MRGPRX2, HMMR, CLDN18, CNN1, ACTN3, KISS1, KRT2, CYP1A1, COL1A1, FLT4, LIFR, DES, CXCL11, ERG, E2F2, PAX5, CENPE, PAX2, CXCL2, MMP9, ADIPOQ, PROKR2, CAV2, GTSE1, CXCL9, CDT1, PPARG, TNS2, EZH2, CTSE, RASD1, ESR1, ACTC1, ADORA2A, CRYAB, FOXO1, AGR2, KCNAB1
